Paper: PMC10958382
Source: Rummagene, which extracts columns of genes from supplementary tables. Genes are given as human symbols even where the study used another organism, and not in the table's order.

Column: fmolb-11-1352781.nxml-TABLE_1-Kinase
Genes (37): LRRK2, CDK2, AURKA, CDK5, TEK, PLK4, AKT1, CDKL5, NEK10, CSNK2A1, ROCK1, MARK4, MAST4, CHEK1, TTBK1, CDK1, EGFR, ULK4, ROCK2, TESK1, IRAK4, PLK1, IGF1R, NEK4, FGFR3, NEK1, TTBK2, MAPK8, NEK9, MERTK, DYRK2, PIK3CB, CDK10, PKN2, NEK2, NEK8, LIMK2

Column: fmolb-11-1352781.nxml-TABLE_2-Kinases_with_role_s_in_neurodevelopment_and_or_neurological_disease
Genes (6): PLK1, CDKL5, LRRK2, TTBK2, TTBK1, NEK1

Column: fmolb-11-1352781.nxml-TABLE_2-Kinase_with_role_s_in_cancer
Genes (11): PKN2, STK38L, NEK8, CDK10, MAPK15, NEK4, ULK4, NEK2, NEK10, NEK1, NEK9
